Paper: PMC5446983
Source: Rummagene, which extracts columns of genes from supplementary tables. Genes are given as human symbols even where the study used another organism, and not in the table's order.

Column: table_2.docx-0-Gene
Caption: Click here for additional data file
Genes (17): C3 CFH MASP2 FCN3 FCN1 CFP FLT1 THBS3 THBD CFB THBS1 SERPING1 FCN2 THBS4 MASP1 MBL2 THBS2
